Paper: PMC10748146
Source: Rummagene, which extracts columns of genes from supplementary tables. Genes are given as human symbols even where the study used another organism, and not in the table's order.

Column: pharmaceuticals-16-01707.nxml--Itch_Receptor
Caption: there are currently no clinical studies investigating TRPA1 antagonists for the treatment of AD (**Table 1**)  Pharmaceuticals targeting TRP channels, Mrgprs and PARs for the relief of various types of itchTRPA1TRPV1TRPV2TRPV3TRPV4TRPC3TRPC4TRPM8MRGPRX2MRGPRX4MRGPRX1PAR2/4
Genes (11): MRGPRX1, MRGPRX2, MRGPRX4, TRPA1, TRPC3, TRPC4, TRPM8, TRPV1, TRPV2, TRPV3, TRPV4
